Paper: PMC3827983
Gene lists read by software from the paper's tables and supplementary files (Rummagene). Names were converted to human gene symbols, whatever the organism studied; row order is not kept.

Column: v1.xml-Table_3-Antigen
Genes (5): NAPEPLD, MGLL, FAAH, CNR1, CNR2
